Source: Rummagene, which extracts columns of genes from supplementary tables. Genes are given as human symbols even where the study used another organism, and not in the table's order.

Genes (284): AARS1, ACTA1, ADSL, AGRN, AIFM1, ALDH7A1, ALG13, ALG2, ALS2, ANO3, ANO5, AP4B1, AP4E1, AP4M1, AP4S1, AP5Z1, ARHGEF15, ARHGEF9, ARX, ATL1, ATP1A2, ATP1A3, ATP6AP2, B3GALNT2, B4GALNT1, B4GAT1, BAG3, BIN1, BSCL2, C19orf12, CACNA1S, CACNA2D2, CACNB4, CAPN3, CAV3, CCDC78, CCT5, CDKL5, CFL2, CHAT, CHD2, CHKB, CHRNA1, CHRNA2, CHRNA4, CHRNB1, CHRNB2, CHRND, CHRNE, CIZ1, CLCN4, CLN3, CLN5, CLN6, CLN8, CNTN1, CNTNAP2, COL6A1, COL6A2, COL6A3, COLQ, CRPPA, CRYAB, CSTB, CTSD, CYP2U1, CYP7B1, DAG1, DDHD1, DDHD2, DEPDC5, DES, DMD, DNAJB6, DNAJC5, DNM2, DOK7, DPAGT1, DPM1, DPM2, DPM3, DRD2, DYNC1H1, DYSF, EFHC1, EGR2, EMD, EPM2A, ERLIN2, FA2H, FGD4, FHL1, FIG4, FKRP, FKTN, FLNC, FOLR1, FOXG1, GAA, GABRA1, GABRB3, GABRG2, GAMT, GARS1, GATM, GBA2, GCH1, GDAP1, GFPT1, GJB1, GJC2, GMPPB, GNAL, GNAO1, GNB4, GNE, GOSR2, GRIN1, GRIN2A, GRIN2B, HCN1, HNRNPU, HSPB1, HSPB8, HSPD1, ITGA7, KANSL1, KBTBD13, KCNH2, KCNH5, KCNJ10, KCNQ2, KCNQ3, KCNT1, KCTD7, KDM5C, KIF5A, KLHL40, KLHL41, KPNA7, L1CAM, LAMA2, LARGE1, LDB3, LGI1, LIAS, LITAF, LMNA, LMOD3, LRSAM1, MATR3, MBD5, MECP2, MED25, MEF2C, MFN2, MFSD8, MPZ, MTM1, MTMR2, MTOR, MTRFR, MUSK, MYF6, MYH7, MYOT, NDRG1, NEB, NEDD4L, NEFL, NHLRC1, NIPA1, NRXN1, PCDH19, PDK3, PLCB1, PLEC, PLP1, PMP22, PNKD, PNKP, PNPLA2, PNPLA6, PNPO, POLG, POMGNT1, POMGNT2, POMK, POMT1, POMT2, PPT1, PREPL, PRICKLE1, PRKN, PRKRA, PRPS1, PRRT2, PRX, QARS1, RAB7A, RAPSN, RBFOX1, RBFOX3, REEP1, ROGDI, RTN2, RXYLT1, RYR1, SACS, SBF2, SCARB2, SCN10A, SCN1A, SCN1B, SCN2A, SCN3A, SCN4A, SCN5A, SCN8A, SCN9A, SELENON, SGCA, SGCB, SGCD, SGCE, SGCG, SH3TC2, SLC16A2, SLC25A12, SLC25A22, SLC2A1, SLC33A1, SLC35A2, SLC6A3, SLC6A8, SLC9A6, SPART, SPAST, SPG11, SPG21, SPG7, SPR, SPTAN1, SRPX2, ST3GAL3, ST3GAL5, STAC3, STXBP1, SYN1, SYNE1, SYNGAP1, SZT2, TBC1D24, TCAP, TCF4, TECPR2, TH, THAP1, TIA1, TMEM43, TNNT1, TNPO3, TOR1A, TOR1AIP1, TPM2, TPM3, TPP1, TRAPPC11, TRIM32, TRPV4, TSC1, TSC2, TTN, TUBB4A, UBE3A, VAMP1, VCP, VPS37A, WASHC5, WWOX, YARS1, ZEB2, ZFYVE26, ZFYVE27
Column: NIHMS1527102-supplement-Supp_tables_1_-_4.xlsx-Table_S4-Supplementary_Table_4_Disease_gene_lists_used_in_the_analysis
Caption: samples from 143 individuals, 94 affected by rare diseases and 49 unaffected family members (**Supplementary Table 1**)

Genes (361): ABCA4, ABCD1, ABHD12, ACBD5, ACO2, ADAM9, ADAMTS18, AGBL5, AHI1, AIPL1, ALDH1A3, AMACR, APOE, ARL13B, ARL2BP, ARL3, ARL6, ARMS2, ATF6, ATOH7, ATP13A2, B9D1, B9D2, BBIP1, BBS1, BBS10, BBS12, BBS2, BBS4, BBS5, BBS7, BBS9, BCOR, BEST1, BMP4, C1QTNF5, C3, C9, CA4, CABP4, CACNA1F, CACNA2D4, CAPN5, CASK, CC2D2A, CDH23, CDH3, CDHR1, CEP164, CEP250, CEP290, CEP41, CERKL, CFH, CFI, CHD7, CHM, CHST6, CIB2, CISD2, CKAP4, CLN3, CLN5, CLN6, CLN8, CLRN1, CNGA1, CNGA3, CNGB1, CNGB3, CNNM4, COL11A1, COL11A2, COL18A1, COL2A1, COL4A1, COL5A1, COL9A1, COL9A2, COL9A3, COX7B, CRB1, CRPPA, CRX, CSPP1, CST3, CTNNA1, CTSD, CTSF, CX3CR1, CYP1B1, CYP27A1, CYP4V2, DCDC1, DGKG, DHDDS, DHX38, DNAJC5, DRAM2, DTHD1, EFEMP1, ELOVL4, ELP4, EMC1, ERCC6, EYS, FAM161A, FBLN5, FBN2, FKRP, FKTN, FLVCR1, FOXC1, FOXC2, FOXE3, FRAS1, FREM1, FREM2, FRMD7, FSCN2, FZD4, GDF3, GDF6, GJA8, GJB2, GJB6, GNAT1, GNAT2, GNPTG, GPR143, GRIP1, GRK1, GRM6, GRN, GUCA1A, GUCA1B, GUCY2D, HARS1, HCCS, HCN1, HESX1, HGSNAT, HK1, HMCN1, HMGB3, HMX1, HTRA1, IDH3B, IFT140, IFT172, IFT27, IFT81, IMPDH1, IMPG1, IMPG2, INPP5E, INVS, IQCB1, ITM2B, JAG1, KCNJ13, KCNV2, KIAA0586, KIAA1549, KIF11, KIF7, KLHL7, KRT12, LAMA1, LAMB2, LCA5, LCAT, LHX2, LOXHD1, LRAT, LRIT3, LRP2, LRP5, LZTFL1, MAB21L2, MAF, MAK, MERTK, MFRP, MFSD8, MKKS, MKS1, MMACHC, MTTP, MVK, MYO7A, MYOC, NAA10, NDP, NEK2, NEUROD1, NMNAT1, NPHP1, NPHP3, NPHP4, NR2F1, NRL, NYX, OAT, OCA2, OFD1, OPA1, OPA3, OPTN, OR2W3, OTX2, PANK2, PAX2, PAX6, PCDH15, PDE6A, PDE6B, PDE6C, PDE6D, PDE6G, PDE6H, PDZD7, PEX1, PEX10, PEX11B, PEX12, PEX13, PEX14, PEX16, PEX19, PEX2, PEX26, PEX3, PEX5, PEX6, PEX7, PGK1, PHYH, PITPNM3, PITX2, PITX3, PLA2G5, PLK4, PNPLA6, POC1B, POMT1, POMT2, PPT1, PRCD, PROM1, PRPF3, PRPF31, PRPF4, PRPF6, PRPF8, PRPH2, PRPS1, RAB18, RAB28, RAB3GAP1, RAB3GAP2, RARB, RAX, RAX2, RB1, RBP3, RBP4, RD3, RDH11, RDH12, RDH5, RGR, RGS9, RGS9BP, RHO, RIMS1, RLBP1, ROM1, RP1, RP1L1, RP2, RP9, RPE65, RPGR, RPGRIP1, RPGRIP1L, RS1, RTN4IP1, SAG, SDCCAG8, SEMA4A, SHH, SIX3, SIX6, SLC24A1, SLC24A5, SLC25A1, SLC25A46, SLC45A2, SLC4A11, SLC4A7, SLC7A14, SMOC1, SNRNP200, SNX3, SOX2, SOX3, SPATA7, SPP2, STRA6, TCF4, TCTN1, TCTN2, TCTN3, TEAD1, TENM3, TGFB1, TIMM8A, TIMP3, TMEM107, TMEM126A, TMEM138, TMEM216, TMEM231, TMEM237, TMEM67, TMEM98, TOPORS, TPP1, TREX1, TRIM32, TRNT1, TRPM1, TSPAN12, TTC21B, TTC8, TTLL5, TTPA, TUB, TUBGCP4, TUBGCP6, TULP1, TYR, TYRP1, UNC119, USH1C, USH1G, USH2A, VAX1, VCAN, VPS13B, VSX2, WDPCP, WDR19, WFS1, WT1, ZEB1, ZEB2, ZNF408, ZNF423, ZNF469
Column: NIHMS1527102-supplement-Supp_tables_1_-_4.xlsx-Table_S4-Unnamed_1
Caption: samples from 143 individuals, 94 affected by rare diseases and 49 unaffected family members (**Supplementary Table 1**)

Genes (49): BRCA2, BRIP1, CTC1, DKC1, ELANE, ERCC4, F2, F5, F9, FANCA, FANCB, FANCC, FANCD2, FANCE, FANCF, FANCG, FANCI, FANCL, FANCM, GATA1, GATA2, HAMP, HFE, HJV, MPL, NHP2, NOP10, PALB2, PROC, PROS1, RAD51C, RPL11, RPL26, RPL35A, RPL5, RPS10, RPS19, RPS24, RPS26, RPS7, RUNX1, SERPINC1, SLC40A1, SLX4, TERT, TFR2, TINF2, WAS, XRCC2
Column: NIHMS1527102-supplement-Supp_tables_1_-_4.xlsx-Table_S4-Unnamed_2
Caption: samples from 143 individuals, 94 affected by rare diseases and 49 unaffected family members (**Supplementary Table 1**)

Genes (383): ABCC9, ACAN, ACP4, ACP5, ACVR1, ADAMTSL2, AGA, AGPS, ALG12, ALG3, ALG9, ALPL, ALX3, ALX4, AMBN, AMELX, AMER1, ANKH, ANKRD11, ANO5, ANTXR2, ARHGAP31, ARSB, ARSL, ASXL1, ASXL2, ATP6V0A2, ATP7A, B3GALT6, B3GAT3, B4GALT7, B9D1, BHLHA9, BMP1, BMP2, BMPER, BMPR1B, BPNT2, C2CD3, CA2, CANT1, CASR, CC2D2A, CCDC8, CCN6, CDC45, CDH3, CDKN1C, CDT1, CEP120, CEP290, CFAP410, CHD7, CHST14, CHST3, CHSY1, CILK1, CLCN5, CLCN7, CNNM4, COL10A1, COL11A1, COL11A2, COL17A1, COL1A1, COL1A2, COL2A1, COL9A1, COL9A2, COL9A3, COLEC11, COMP, CREBBP, CRTAP, CSPP1, CTSA, CTSC, CTSK, CUL7, CYP27B1, DDR2, DHCR24, DHODH, DIS3L2, DLL3, DLL4, DLX3, DLX5, DMP1, DNMT3A, DOCK6, DPM1, DVL1, DVL3, DYM, DYNC2H1, DYNC2I1, DYNC2I2, DYNC2LI1, DYNLT2B, EBP, EED, EFNB1, EFTUD2, EIF2AK3, ENAM, ENPP1, EOGT, ERF, ESCO2, EVC, EVC2, EXT1, EXT2, EXTL3, EZH2, FAM111A, FAM20A, FAM20C, FBN1, FBN2, FERMT3, FGF10, FGF16, FGF23, FGFR1, FGFR2, FGFR3, FIG4, FKBP10, FLNA, FLNB, FOXE1, FUCA1, GALNS, GALNT3, GDF5, GDF6, GHR, GJA1, GLB1, GLI3, GNAS, GNPAT, GNPTAB, GNPTG, GNS, GORAB, GPC6, GPR68, GPX4, GSC, GUSB, GZF1, HDAC4, HDAC8, HES7, HGSNAT, HOXA13, HOXD13, HPGD, HSPG2, HYLS1, IDH1, IDS, IDUA, IFITM5, IFT122, IFT140, IFT172, IFT43, IFT52, IFT80, IFT81, IHH, IL11RA, IL1RN, INPPL1, ITGB6, KAT6A, KIAA0586, KIF22, KIF7, KLK4, KMT2D, KRAS, LAMA3, LAMB3, LBR, LEMD3, LIFR, LMBR1, LMNA, LMX1B, LONP1, LPIN2, LRP4, LRP5, LTBP3, MAFB, MAN2B1, MAP3K7, MATN3, MEGF8, MEOX1, MESP2, MGP, MKS1, MMP13, MMP2, MMP20, MNX1, MPDU1, MSX2, MYCN, NAGLU, NANS, NEK1, NEU1, NF1, NFIX, NIN, NIPBL, NKX3-2, NLRP3, NOG, NOTCH1, NOTCH2, NPR2, NSD1, NSDHL, OBSL1, ODAPH, OFD1, ORC1, ORC4, ORC6, OSTM1, P3H1, P4HB, PAPSS2, PCNT, PCYT1A, PDE3A, PDE4D, PEX1, PEX5, PEX6, PEX7, PGM3, PHEX, PHGDH, PIGT, PIGV, PIK3R1, PITX1, PLOD2, PLS3, POC1A, POLR1A, POLR1C, POLR1D, POP1, POR, PPIB, PRKAR1A, PRMT7, PSAT1, PSPH, PTDSS1, PTH1R, PTHLH, PTPN11, PUF60, PYCR1, RAB23, RASGRP2, RBPJ, RECQL4, RFT1, ROGDI, ROR2, RPGRIP1L, RUNX2, SACK1H, SALL1, SALL4, SBDS, SCARF2, SEC24D, SERPINF1, SERPINH1, SETD2, SF3B4, SFRP4, SGSH, SH3BP2, SH3PXD2B, SHOX, SKI, SLC13A5, SLC17A5, SLC24A4, SLC26A2, SLC29A3, SLC34A3, SLC35D1, SLC39A13, SLCO2A1, SMAD3, SMAD4, SMAD6, SMARCAL1, SMC1A, SMC3, SMO, SMOC1, SNRPB, SNX10, SOST, SOX9, SP7, SPARC, SPINT2, STAT3, STIM1, SUMF1, TALDO1, TAPT1, TBX15, TBX3, TBX4, TBX5, TBX6, TBXAS1, TCF12, TCIRG1, TCOF1, TCTN2, TCTN3, TENT5A, TERT, TGFB1, TGFB2, TGFBR1, TGFBR2, THPO, TLK2, TMCO1, TMEM165, TMEM216, TMEM231, TMEM38B, TMEM67, TNFRSF11A, TNFRSF11B, TNFSF11, TP63, TRAPPC2, TREM2, TRIP11, TRPS1, TRPV4, TTC21B, TWIST1, TWIST2, TXNL4A, TYROBP, USP9X, WDR19, WDR35, WDR72, WNT1, WNT10B, WNT5A, WNT7A, XRCC4, XYLT1, XYLT2, YY1, ZEB2, ZIC1, ZMPSTE24
Column: NIHMS1527102-supplement-Supp_tables_1_-_4.xlsx-Table_S4-Unnamed_3
Caption: samples from 143 individuals, 94 affected by rare diseases and 49 unaffected family members (**Supplementary Table 1**)

Paper: PMC6634302
